Source: Rummagene, which extracts columns of genes from supplementary tables. Genes are given as human symbols even where the study used another organism, and not in the table's order.

Genes (29): ANKRD12, ASPM, CDC25A, CDCA4, CENPE, CHEK1, COL12A1, DLGAP5, DPP4, DTL, E2F8, EBP, FBXO5, FOLH1, H4C3, HSP90B1, ITGAV, KIF14, MAD2L1, METAP2, NRIP1, POLA1, PRIM2, RRM1, SKP2, TOP2A, TOP2B, TPR, UHRF1
Column: ECAM2012-303019.nxml--Gene
Caption: (b)ANKRD12ASPMCDC2CDC25ACDCA4CENPECHEK1COL12A1DLGAP5DPP4DTLE2F8EBPFBXO5FOLH1HIST1H4CHSP90B1ITGAVKIF14MAD2L1METAP2NRIP1POLA1PRIM2RRM1SKP2TOP2ATOP2BTPRUHRF1

Paper: PMC3296311
